Paper: PMC13598134
Source: Rummagene, which extracts columns of genes from supplementary tables. Genes are given as human symbols even where the study used another organism, and not in the table's order.

Column: 42003_2026_10180_MOESM1_ESM.pdf-0-Marker_gene
Genes (35): NEUROD2, ALDH1L1, FABP7, CX3CR1, ZIC2, P2RY12, HOPX, SLC17A7, GPR37L1, SLC1A2, SLC1A3, ETV1, PECAM1, GLUL, ACSBG1, ZIC1, SOX9, KCNIP4, GAD1, CLDN5, GRM2, TMEM119, AQP4, PAX6, GABRA6, S100B, ATOH1, SLC17A6, GABRA1, GAD2, CNTN2, KDR, TUBB3, NEUROD1, TMEM266

Column: 42003_2026_10180_MOESM1_ESM.pdf-1-GAD2
Genes (40): PDGFRA, MAG, RORB, PCP4, ITPR1, CA8, MBP, SKOR2, TTR, CUX2, FOXP2, LHX5, FOXP4, RGS5, BCL11B, TRPC3, PLP1, RELN, EOMES, PVALB, ACTA2, PCP2, PAX2, KCNC1, GRM1, KRT18, CALB2, PLCB4, CUX1, POU3F2, RORA, SOX10, GRID2, OLIG2, AQP1, PDGFRB, MOG, NOS1, ALDOC, CALB1

Column: 42003_2026_10180_MOESM1_ESM.pdf-2-SATB2
Genes (40): NR4A2, EN2, MBP, PVALB, MAG, OTX2, ISL1, VIP, DDC, SLC17A6, EMX2, FOXA2, SLC18A2, EMX1, TAC3, MOG, LMX1B, EN1, EOMES, MEIS2, TBR1, LMX1A, BCL11B, GAD2, PROX1, PPP1R1B, TLE4, GPR6, LHX6, FOXG1, GAD1, GBX2, PITX3, RELN, SST, DRD2, DRD1, FOXP1, FOXP2, NKX2-1

Column: 42003_2026_10180_MOESM1_ESM.pdf-3-SLC6A3
Genes (7): KCNJ6, SOX6, CALB1, ALDH1A1, SLC17A6, TH, OTX2
